Gene lists read by software from the paper's tables and supplementary files (Rummagene). Names were converted to human gene symbols, whatever the organism studied; row order is not kept.

Genes (16): BCL2, BCL6, CCND1, CD160, CD200, CD5, FCER2, FCRL4, GCSAM, LEF1, LMO2, MME, MNDA, MYD88, SERPINA9, SOX11
Column: can-10-627.nxml--Unnamed_0
Caption: lymphoma (with blastoid variant MCL), and diffuse large B-cell lymphoma (with pleomorphic variant MCL) (**Table 5**)  Differential diagnosis of B-cell lymphocytic neoplasms using immunohistochemical markersCD3CD5CD10CD20CD23BCL1BCL2BCL6MIB/KI67LEF1CD160CD200SOX11HGALLMO2StathminGCET1IRTA1MNDAMYD88

Paper: PMC4817526
